Paper: PMC7921011
Source: Rummagene, which extracts columns of genes from supplementary tables. Genes are given as human symbols even where the study used another organism, and not in the table's order.

Column: main.nxml--Gene
Caption: 4 μL UltraPure distilled nuclease-free water (Invitrogen). All primer sequences can be found in **Table 1**  qPCR primersACTBGAPDHB2MLEAP2IL1BIL12APNMCT1FABP2MUC2OCLNCLDN1CLDN4JAM2JAM3ZO1
Genes (13): JAM3, ANPEP, LEAP2, IL1B, ACTB, OCLN, CLDN4, B2M, GAPDH, JAM2, FABP2, CLDN1, MUC2
